Paper: PMC13559469
Gene lists read by software from the paper's tables and supplementary files (Rummagene). Names were converted to human gene symbols, whatever the organism studied; row order is not kept.

Column: ADB-31-e70184-s001.docx-0-Network_abbreviation; ADB-31-e70184-s001.docx-5-Network_j; ADB-31-e70184-s001.docx-7-Network
Genes (7): COL14A1, NAA50, VTN, SYNM, AQP1, TNIP1, SLC40A1

Column: ADB-31-e70184-s001.docx-5-Network_i
Genes (6): SLC40A1, NAA50, TNIP1, AQP1, VTN, SYNM
